Gene lists read by software from the paper's tables and supplementary files (Rummagene). Names were converted to human gene symbols, whatever the organism studied; row order is not kept.

Genes (12): SLC25A5, F7, TECR, F9, F8, F2, F3, F5, RLN2, CD4, ONECUT2, ATP5PF
Column: v1.xml-Table_1-Unnamed_0

Paper: PMC3688653
